Paper: PMC9929321
Source: Rummagene, which extracts columns of genes from supplementary tables. Genes are given as human symbols even where the study used another organism, and not in the table's order.

Column: 41598_2023_Article_29569.nxml--Gene
Caption: Immunohistochemical expression of the AS-specific diagnostic markers ERG and CD3**1**  Non-pathogenic variants found in both patient and PDX materialTET2ATMANKRD26FGF1NCOR1FLT1GATA2GEN1NOTCH1
Genes (9): ANKRD26 ATM FGF1 FLT1 GATA2 GEN1 NCOR1 NOTCH1 TET2
